Paper: PMC9260904
Gene lists read by software from the paper's tables and supplementary files (Rummagene). Names were converted to human gene symbols, whatever the organism studied; row order is not kept.

Column: ao2c02277.nxml--gene_symbol; ao2c02277.nxml--gene
Caption: of the seven shortlisted genes obtained from the Expression Atlas data are given in **Table 4**  Regulation Gene Expression via Expression AtlasADMANGPTL4EDN1USP8MSR1CEBPDNFIL3
Genes (7): USP8 NFIL3 EDN1 ANGPTL4 MSR1 ADM CEBPD
